Paper: PMC2644341
Gene lists read by software from the paper's tables and supplementary files (Rummagene). Names were converted to human gene symbols, whatever the organism studied; row order is not kept.

Column: v1.xml-Table_1-Gene
Genes (15): CBX3, CDKN2B, EGFR, FASTK, IMP3, KDELR1, MAPK8, MDM2, MTPAP, NELFCD, OS9, PTEN, SRSF11, ZNF12, ZRANB1

Column: v1.xml-Table_2-Gene
Genes (7): ADAM12, BCAS1, EPHB6, ITGB1, MYOF, RUNDC3B, VIM
